Paper: PMC13793690
Source: Rummagene, which extracts columns of genes from supplementary tables. Genes are given as human symbols even where the study used another organism, and not in the table's order.

Column: CAM4-15-e72464-s001.docx-1-Gene; CAM4-15-e72464-s001.docx-2-Gene; CAM4-15-e72464-s001.docx-3-Gene; CAM4-15-e72464-s001.docx-4-Gene
Genes (28): HLA-DQB1 SPI1 C1QC CD63 HLA-DPA1 CTSS IL1B JCHAIN MNDA MS4A6A MARCKS DERL3 CD74 LST1 HLA-DMA LYZ C1QA TYROBP PLEK COXFA4L3 HLA-DMB C1QB HLA-DPB1 CD14 MZB1 FCER1G AIF1 BCL2A1

Column: CAM4-15-e72464-s003.docx-10-Table_S11_Cross-cohort_feature-importance_rankings_of_the_25-feature_DNN_model_across_five_independent_immunotherapy_test_cohorts
Genes (25): MZB1 C1QB BCL2A1 MNDA CTSS PLEK COXFA4L3 CD74 LYZ TYROBP HLA-DQB1 C1QC LST1 IL1B C1QA SPI1 MS4A6A HLA-DMA DERL3 FCER1G HLA-DPB1 HLA-DMB AIF1 CD14 CD63
